Paper: PMC2722440
Source: Rummagene, which extracts columns of genes from supplementary tables. Genes are given as human symbols even where the study used another organism, and not in the table's order.

Column: v1.xml-Table_I-Cytokine
Genes (12): CCL1 CCL7 CCL8 CD14 CXCL10 CXCL9 IL10 IL15 IL5 IL7 MMP13 MMP9
